Paper: PMC8410070
Source: Rummagene, which extracts columns of genes from supplementary tables. Genes are given as human symbols even where the study used another organism, and not in the table's order.

Column: jciinsight-6-150861-s064.xlsx-Top_50_markers_in_EC_subtype-Table_S6_Congruent_analysis_of_ECs_from_GBM_and_Lung_cancer; jciinsight-6-150861-s062.xlsx-Sheet1-Unnamed_2
Caption: Supplemental Table 6
Genes (50): ADIRF AIF1L ANKRD29 ANXA3 ATP10A B2M CA4 CAVIN2 CEBPD CLEC3B CLU DEGS2 DUSP1 EMP2 FAM107A FOS GALNT15 HERPUD1 HIF3A HLA-B HLA-C HLA-E HLF IFI27 JUND KLF2 LGALS3 LY6E MT1E MT1F MT1M MT1X MT2A NET1 NHERF2 OMD PPP1R14A S100A10 SLC2A1 SLCO1A2 SPARCL1 SPOCK3 ST6GALNAC1 STOM TACC1 TIMP3 TINAGL1 TSC22D1 UBC ZFP36

Column: jciinsight-6-150861-s064.xlsx-Top_50_markers_in_EC_subtype-Unnamed_2; jciinsight-6-150861-s062.xlsx-Sheet1-Unnamed_23
Caption: Supplemental Table 6
Genes (50): ACKR1 AIF1 BHLHE41 BTG2 C1QA C1QB C1QC C3 CCL3 CCL3L1 CCL4 CCL4L2 CD74 CD83 CEBPD CFD CH25H COL8A1 CSF1R CSF2RA EFEMP1 EGR1 FOS FTH1 FTL FYB1 GADD45B GNLY GPR34 HLA-DPA1 HLA-DPB1 HLA-DQB1 HLA-DRA HLA-DRB1 KLF6 MGP MS4A7 NNMT OLR1 OTUD1 RGS10 RNASET2 RPS4Y1 RPS8 SAT1 SPP1 SRGN TMIGD3 TYROBP ZFP36L1

Column: jciinsight-6-150861-s064.xlsx-Top_50_markers_in_EC_subtype-Unnamed_3; jciinsight-6-150861-s062.xlsx-Sheet1-Unnamed_9
Caption: Supplemental Table 6
Genes (49): ACE AFAP1L1 AGRN ANGPT2 APLN CD93 COL4A1 COL4A2 DGKH DYSF ETS1 F2R FLT4 HECW2 HSPG2 INSR ITGA1 ITGA5 ITGB1 JUP KDR LAMA4 LAMB1 LAMC1 MCAM MYO1B NAV1 NID1 NID2 NOTCH4 NOX4 PCDH12 PGF PLOD1 PLXNA2 PTP4A3 PXDN RAI14 RASGRP3 RFLNB SNTB1 SOX4 SPARC SPRY4 STC1 TCF4 TNFRSF21 UNC5B VWA1

Column: jciinsight-6-150861-s064.xlsx-Top_50_markers_in_EC_subtype-Unnamed_4; jciinsight-6-150861-s062.xlsx-Sheet1-Unnamed_16
Caption: Supplemental Table 6
Genes (50): ACTB ACTG1 APOE ARPC2 ATP5F1E C1QB CALM1 CFL1 CYBA FKBP1A GAPDH GNG11 H3-3A IGFBP7 MARCKSL1 MYL12B MYL6 PFN1 POMP PTMA RPL10 RPL13 RPL15 RPL28 RPL35 RPL36 RPL39 RPL41 RPL6 RPL8 RPLP0 RPLP1 RPLP2 RPS12 RPS18 RPS2 RPS24 RPS26 RPS28 RPS4X RPS6 RPSA SERF2 SH3BGRL3 SRP14 TMSB10 TMSB4X TPT1 UBA52 VIM

Column: jciinsight-6-150861-s064.xlsx-Top_50_markers_in_EC_subtype-Unnamed_5; jciinsight-6-150861-s062.xlsx-Sheet1-Unnamed_30
Caption: Supplemental Table 6
Genes (48): ACKR1 APOC1 APOE CCL2 CD163 CD44 CLEC5A COL15A1 COL3A1 CPM CSF3 CXCL1 CXCL2 CXCL3 CXCL8 CYBB F13A1 FTL G0S2 GPNMB HAPLN1 HMOX1 IL1B IL1R1 IL7R LIPG LPL LRRC39 LYZ MGP NNMT NR4A3 PCLAF PDLIM1 POSTN PRCP RGS5 RRM2 S100A4 S100A6 SELE SELP THBS1 TK1 TYMS UHRF1 VCAM1 VCAN

Column: jciinsight-6-150861-s064.xlsx-Top_50_markers_in_EC_subtype-Unnamed_6
Caption: Supplemental Table 6
Genes (50): ADAMTS1 ARGLU1 ASRGL1 ATP1A1 BST2 CLEC14A CTNNAL1 CXCL12 DKK2 DUSP1 EFNB2 ENPP2 FAM107A FBLIM1 FBLN5 FN1 GJA5 HERPUD1 HEY1 IDO1 IFITM1 IFITM2 IGFBP3 IL33 JAM2 JUNB KCTD12 LDB2 LIMA1 LTBP4 MGP MMRN2 MT1A MT1E NPR3 NR4A1 PLLP PPA1 PROCR SERPINE2 SOX17 SRGN SRP14 STMN1 STOM TAGLN2 TFPI THSD7A TSPAN7 YBX3

Column: jciinsight-6-150861-s064.xlsx-Top_50_markers_in_EC_subtype-Unnamed_7
Caption: Supplemental Table 6
Genes (50): ABI3BP ACKR1 ADGRG6 ANXA3 C1R C7 CCL15 CCL23 CD59 CLU CPE CRIM1 CXCL2 CYP1B1 GLUL GPX3 HYAL2 IL1R1 IL4R IL6ST LIFR LITAF LYST LYVE1 MT1X MT2A NAMPT NNMT PLA1A PLAC9 PLAT PRSS23 PTGDS PTGIS PTGS1 RAMP3 RGS5 RNASE1 RSPO3 SELP SERPING1 SLCO2A1 SOCS3 SORBS2 SRPX TAGLN TCN2 TGM2 THBD VWF

Column: jciinsight-6-150861-s064.xlsx-Top_50_markers_in_EC_subtype-Unnamed_8
Caption: Supplemental Table 6
Genes (50): ACTN1 CCL14 DUSP23 IGFBP7 NPC2 POSTN PRCP RPL10A RPL12 RPL13 RPL13A RPL15 RPL18A RPL23A RPL26 RPL29 RPL3 RPL31 RPL32 RPL34 RPL35A RPL36 RPL36A RPL37 RPL39 RPL41 RPL5 RPL6 RPL7 RPL7A RPLP0 RPS12 RPS13 RPS14 RPS17 RPS18 RPS19 RPS2 RPS21 RPS23 RPS24 RPS3 RPS3A RPS4X RPS5 RPS6 RPS7 RPS8 RPS9 TIMP1

Column: jciinsight-6-150861-s064.xlsx-Top_50_markers_in_EC_subtype-Unnamed_9
Caption: Supplemental Table 6
Genes (49): A2M APOLD1 BCAM CD34 CD9 COL15A1 CRIP2 CTNNB1 DDIT4 EHD4 ELK3 ENG ETS1 FAM167B FLT1 GSN GUK1 HES1 HSPG2 ID1 ID2 ID3 IGFBP4 ITGA6 LMNA MMP2 MTUS1 NAA38 NFIB NHERF2 PIK3R3 PINK1 PLPP1 PLVAP PODXL PTMA RAB13 RBP7 RDX SCGB3A1 SCGB3A2 SNX3 SOX18 SPRY1 TMEM204 TMEM88 TSC22D1 TSPAN13 VWA1

Column: jciinsight-6-150861-s064.xlsx-Top_50_markers_in_EC_subtype-Unnamed_10
Caption: Supplemental Table 6
Genes (49): ACTG1 ADGRL4 ADM ANGPT2 ANGPTL2 APLN APLP2 CALD1 CALM1 CCDC85B CCN2 CFL1 COL18A1 COL4A1 COL4A2 CXCR4 ESM1 FKBP1A GAPDH GJA1 GNG11 HSPB1 IL32 INSR ITGB1 IVNS1ABP LAMA4 LAMC1 LGALS1 LY6H MARCKS MARCKSL1 MCAM MGLL MLEC MT-ND5 PFN1 PGF PXDN RGCC RGS3 RHOC SPARC SPARCL1 TCF4 TNFRSF4 TP53I11 VIM YWHAH

Column: jciinsight-6-150861-s064.xlsx-Top_50_markers_in_EC_subtype-Unnamed_11
Caption: Supplemental Table 6
Genes (50): ACVRL1 AKAP12 ARRDC2 ATF3 CAV1 CAV2 CCNL1 CEBPD CFLAR CSRNP1 CX3CL1 DNAJB1 EDN1 EGR1 EMP2 EPAS1 FKBP5 FOS FOSB GADD45B GIMAP7 GPIHBP1 H3-3B HEXIM1 IER2 IFNGR1 INTS6 IRF1 JUN JUND KLF4 KLF9 LRRC32 MT1M NDRG2 NEDD9 NFKBIZ PDK4 PPP1R15A SLCO4A1 SRSF7 STXBP6 TIMP3 TPM1 TXNIP UBC WARS1 ZBTB16 ZFP36 ZFP36L1

Column: jciinsight-6-150861-s064.xlsx-Top_50_markers_in_EC_subtype-Unnamed_12
Caption: Supplemental Table 6
Genes (48): ADIRF ANXA1 AQP1 ARHGEF10 B2M B3GALNT1 CA4 CD82 CLDN5 CNN3 CYP3A5 DENND2B DNAJC1 EDNRB EMCN EPB41L2 EXPH5 FAXDC2 FRY HLA-A HLA-B HLA-C HLA-E HPGD ICAM2 IFI27 IL33R INMT ITGA3 ITM2B LAPTM4A MYLK MYO6 PRX RAMP2 RCSD1 S100A3 S100A4 S100A6 SERPINB1 SGK1 SOSTDC1 TBX2 TMSB4X TSPAN12 TSPAN4 TUBA1A ZNF331

Column: jciinsight-6-150861-s064.xlsx-Top_50_markers_in_EC_subtype-Unnamed_13
Caption: Supplemental Table 6
Genes (47): ACSL3 ADGRE5 ADRB1 AMIGO2 ANKRD44 BEX5 BRINP1 BTNL9 C21orf91 CD14 CD44 CEMIP2 CTSV FAT1 FCN3 FRMD4A HIF3A HLA-DRB5 HP IL18R1 IL7R INHBA IRF8 MX2 NEO1 NLGN4X NOSTRIN NRXN3 NXF3 NXPE3 PAG1 PITPNM2 RCL1 SEMA3B SLC25A29 SLC6A4 SPEF2 SPHK1 SULT1A2 TFRC TMC5 TMEM100 TMSB15A TNFSF10 TRMT9B TSPAN11 VIPR1

Column: jciinsight-6-150861-s064.xlsx-Top_50_markers_in_EC_subtype-Unnamed_14
Caption: Supplemental Table 6
Genes (50): ACP5 AIF1 ALOX5AP APOC1 APOE C1QA C1QB C1QC C1orf162 CAPG CCL18 CD36 CD52 CD68 CD74 CRIP1 CST3 CSTB CTSC CTSD CTSL CTSS CYBA FABP4 FBP1 FCER1G FTH1 FTL GCHFR HLA-DPA1 HLA-DPB1 HLA-DQB1 HLA-DRA HLA-DRB1 LAPTM5 LGALS3 LST1 LYZ MARCO MCEMP1 MSR1 NTRK2 OAZ1 S100A11 S100A9 SNX10 TREM1 TSPO TYROBP VSIG4

Column: jciinsight-6-150861-s066.xlsx-EC_enriched_genes-Unnamed_5
Caption: Supplemental Table 8
Genes (372): A2M ABCB1 ABCG2 ABHD17A ABLIM1 ACTG1 ACTN4 ACVRL1 ADAMTS1 ADGRF5 ADGRL2 ADGRL4 ADIPOR2 AFAP1L1 AFDN AGRN AHNAK ANGPT2 AP3S1 APCDD1 APLN APOLD1 APP ARHGAP29 ARHGEF12 ARPC5L ATOX1 BBLN BCAM BCAP29 BEX3 BGN BMPR2 BSG C1orf54 C1orf56 C2CD4B CA2 CALCRL CALD1 CALM1 CAMTA1 CAPN2 CAPNS1 CARHSP1 CAV1 CAV2 CAVIN1 CAVIN2 CCDC186 CCDC85B CCN1 CCN2 CD151 CD320 CD34 CD59 CD93 CDC37 CDH11 CDH2 CDH5 CEMIP2 CFH CLDN5 CLEC14A CLIC4 CLU CNN3 COBLL1 COL18A1 COL4A1 COL4A2 COX6C COX7A1 COXFA4 CRIM1 CRIP2 CSRP2 CTNNB1 CXCL12 CYB5R3 CYYR1 DEPP1 DGKH DIPK2B DLC1 DNAJC1 DOCK9 DSTN DUSP6 DYNC1LI2 DYNLL1 ECE1 ECI2 ECSCR EDN1 EFNA1 EFNB2 EGFL7 EID1 EIF4G2 ELOB EMCN EMP1 EMP2 ENG EPAS1 ERG ESAM ESYT2 ETS1 EVA1B FAM107A FAM43A FAM89A FDPS FKBP1A FLNA FLNB FLT1 FN1 FNBP1L FOXC1 FOXP1 FSTL1 FYN GADD45A GARRE1 GBP4 GFUS GGT5 GIMAP7 GJA1 GLO1 GNAI2 GNAS GNG11 GUK1 H2AJ HDAC7 HDGFL3 HEG1 HERC2 HES1 HINT1 HOPX HSBP1 HSPG2 HYAL2 ICAM2 ID1 ID3 IFI27 IFI6 IFITM3 IGFBP3 IGFBP4 IGFBP7 IL32 INSR ISG15 ITGA1 ITGA5 ITGA6 ITGB1 ITIH5 ITM2A ITPRID2 JAG1 JAM2 JCAD KDR KIF5B KLF9 KTN1 LAMA4 LAMB1 LAMC1 LEF1 LHFPL6 LIMCH1 LMNA LMO2 LRRC75A LXN LY6E MACF1 MAGED2 MAP1B MAP4 MARCKSL1 MCAM MECOM MFSD2A MGLL MGP MGST2 MLEC MMRN2 MRTFB MSI2 MT-ND6 MT1E MT1X MT2A MTUS1 MXRA7 MYCT1 MYH9 MYL12A MYL12B MYO10 MYO1B MYO1E MYO6 NAA38 NCKAP1 NDUFA12 NECTIN2 NES NET1 NFIA NFIB NHERF2 NOSTRIN NOTCH4 NPDC1 NRP1 NUCB2 OCIAD2 OPTN PALMD PAM PAPSS2 PDCD4 PDXK PEA15 PECAM1 PHACTR2 PIK3C2A PINK1 PLAT PLEKHA1 PLEKHG1 PLK2 PLLP PLPP1 PLS3 PLVAP PLXNA2 PLXND1 PMEPA1 PNP PODXL POLR2L POMP PON2 PPA1 PPDPF PPFIBP1 PRDX2 PREX2 PROCR PRSS23 PRXL2A PTMA PTMS PTPRB PTPRG PTTG1IP PXDN QPCT RAB11A RAB13 RABAC1 RAI14 RAMP2 RAPGEF5 RASGRP3 RBMS2 RBP1 RDX RFLNB RGCC RGS3 RHOC RNASE1 RND3 RNF19A ROBO4 RPGR RPS26 RPS6KA2 RRAS S100A13 S100A16 S1PR1 SAMM50 SBDS SEC14L1 SELENOM SELENOW SERPINH1 SHC1 SLC12A2 SLC26A2 SLC2A1 SLC30A1 SLC38A5 SLC39A10 SLC39A8 SLC3A2 SLC7A1 SLC7A11 SLC7A5 SLFN5 SMARCA2 SNX3 SOCS3 SORBS2 SOX18 SOX4 SPARC SPARCL1 SPOCK2 SPTAN1 SPTBN1 SRARP SRP14 STARD4 SYNE2 TACC1 TAGLN2 TBC1D4 TCF4 TCN2 TGM2 TIE1 TIMP3 TIPE1 TJP1 TLE5 TM4SF1 TM4SF18 TMEM123 TMEM204 TMOD3 TMSB10 TNFSF10 TP53I11 TPM1 TPM4 TSC22D1 TSPAN4 UACA UQCRQ UTRN VAMP5 VAT1 VCL VIM VWA1 VWF WWTR1 YBX3 YES1 YWHAE ZBTB20 ZBTB38 ZEB1 ZKSCAN1

Column: jciinsight-6-150861-s061.xlsx-Sheet_1-Unnamed_2
Caption: Supplemental Table 3
Genes (50): ABCG2 ADGRF5 ADGRL4 ANGPT2 APLN APOLD1 APP CA2 CALD1 CAVIN2 CCN2 CLDN5 COL4A1 COL4A2 CRIP2 EGFL7 EPAS1 ESAM FKBP1A FLT1 GNG11 HSPG2 ID1 ID3 IFI27 IFITM3 IGFBP7 IL32 INSR ITM2A MCAM MGP MT1E MT2A NHERF2 PECAM1 PODXL RAMP2 RGCC SLC2A1 SLC38A5 SPARC SPARCL1 SPTBN1 TIMP3 TM4SF1 TM4SF18 TSC22D1 VWA1 VWF

Column: jciinsight-6-150861-s061.xlsx-Sheet_1-Unnamed_9
Caption: Supplemental Table 3
Genes (49): ACTA2 APOD ATP1A2 BGN C11orf96 CALD1 CCN1 CCN2 COL18A1 COL1A1 COL1A2 COL3A1 COL4A1 COL4A2 COL6A1 COL6A2 COXFA4L2 CPE DCN FN1 FSTL1 GNG11 HIGD1B IFITM3 IGFBP2 IGFBP4 IGFBP7 ITGA1 LHFPL6 MAP1B MCAM MGP MYL9 MYO1B NID1 NOTCH3 NR2F2 PDGFRB PPP1R14A PTN RGS5 SPARC SPARCL1 TAGLN THY1 TIMP1 TIMP3 TPM2 UACA

Column: jciinsight-6-150861-s061.xlsx-Sheet_1-Unnamed_16
Caption: Supplemental Table 3
Genes (39): AREG BIRC3 CD52 CD79A CD79B CXXC5 DERL3 EEF1D EZR FKBP11 ICAM3 ISG20 JCHAIN LTB MZB1 PIM2 PRKCB RALGPS2 RPL13 RPL13A RPL18A RPL24 RPL27A RPL28 RPL6 RPL7A RPLP1 RPS11 RPS15A RPS18 RPS27A RPS5 RPS7 RPS8 SEL1L3 SLC38A1 SSR4 TENT5C TPD52

Column: jciinsight-6-150861-s061.xlsx-Sheet_1-Unnamed_23
Caption: Supplemental Table 3
Genes (48): ACAP1 CCL5 CD2 CD247 CD27 CD3D CD3E CD3G CD48 CD52 CD7 CD8A CD8B CD96 CRIP1 CST7 CTSW ETS1 FYN GZMA GZMB GZMH GZMK GZMM IFNG IKZF3 IL2RG IL32 IL7R ISG20 ITM2A KLRB1 KLRD1 LCK NCOR2 NKG7 PRF1 PTPN22 RPL28 RPS15A RPS27 RPS29 RPS3 RUNX3 SLC38A1 SYNE2 TUBA4A XCL2

Column: jciinsight-6-150861-s061.xlsx-Sheet_1-Unnamed_30
Caption: Supplemental Table 3
Genes (50): ACAP1 ADAM19 AFF3 AKR1C3 AREG BCL11A CCR6 CD1C CD1E CD48 CFP CLEC10A CLNK CNN2 COXFA4L3 CRIP1 CRYBG1 CST7 FCER1A FLT3 FYN GPAT3 GPR157 HIC1 HLA-DOB HLA-DPB1 HLA-DQA1 HLA-DRA ICAM3 IL2RG IRF4 JAML LGALS2 LSP1 MCOLN2 P2RY14 PKIB PLAC8 PPA1 PPP1R14A PRKAR2B RAB11FIP1 RARA RPL28 RPS12 RPS18 RPS2 RPS24 SLC38A1 SPIB

Column: jciinsight-6-150861-s061.xlsx-Sheet_1-Unnamed_37
Caption: Supplemental Table 3
Genes (48): ALOX5AP ANP32A AQP9 BASP1 BCL2A1 CD55 CMTM2 CPD CSF3R CXCL1 CXCL8 CXCR2 CYSTM1 FCGR3B FPR2 FTH1 G0S2 GCA HCAR2 HCAR3 IFITM2 IL1R2 ISG20 IVNS1ABP LCP2 LITAF LRG1 MAP1LC3B MXD1 NAMPT PDE4B PHACTR1 PROK2 RIPOR2 RNF149 S100A12 S100A6 S100A8 S100A9 S100P SELL SLC25A37 SLC2A3 SOD2 TMEM154 TREM1 UBE2B VNN2

Column: jciinsight-6-150861-s061.xlsx-Sheet_1-Unnamed_44
Caption: Supplemental Table 3
Genes (50): ANP32B ANXA2 AP2S1 ASPM BIRC5 CCNB1 CDK1 CDKN3 CENPF CEP55 CKS1B CLSPN DEK DTYMK DUT ENO1 H2AZ1 H2AZ2 HMGB1 HMGB2 HMGN2 HMMR KPNA2 LGALS1 MKI67 NUSAP1 PARP1 PCLAF PCNA PFN1 PKM PSME2 PTMA PTTG1 RAN RANBP1 RPA3 RRM2 SMC2 SMC4 STMN1 TGFBI TK1 TOP2A TPX2 TUBA1B TUBA1C TUBB TYMS UBE2C

Column: jciinsight-6-150861-s061.xlsx-Sheet_1-Unnamed_51
Caption: Supplemental Table 3
Genes (50): ANXA1 ANXA2 APOC1 APOE AREG ARL4C ATP1B3 CCL20 CD163 CD44 CSTB CTSD CTSL CXCL2 CXCL3 DSE EMP3 ENO1 EREG F13A1 FABP5 FCER1G FCGBP FTL GPNMB HLA-DPB1 HMOX1 IL1B LGALS1 LGALS3 LYZ MS4A6A NPC2 NUPR1 PHLDA1 PLAUR PLIN2 S100A10 S100A4 S100A6 SELENOP SLC16A10 SOD2 TCHH TGFBI THBD THBS1 TIMP1 VCAN VIM

Column: jciinsight-6-150861-s061.xlsx-Sheet_1-Unnamed_58
Caption: Supplemental Table 3
Genes (50): ADGRG6 AHNAK AHR ARHGAP5 CD163 CD209 CLEC4E COLEC12 CPM CXCL12 DAB2 EGFL7 EPS15 F13A1 FCGR2B FGL2 FKBP5 FOLR2 FOS IFI44L IQGAP2 ITSN1 LDLR LILRB5 LYVE1 MAF MAMDC2 MAN1A1 MPEG1 MRC1 MS4A4A MTSS1 P2RY14 PDK4 PEAK1 RAPH1 RGL1 RNASE1 SCN9A SELENOP SESN1 SIGLEC1 SLC1A3 SLC40A1 STAB1 TMEM236 WLS WWP1 ZBTB16 ZFP36L2

Column: jciinsight-6-150861-s061.xlsx-Sheet_1-Unnamed_65
Caption: Supplemental Table 3
Genes (46): ADAM28 ADGRG1 BHLHE41 BIN1 BTG2 CACNA1A CEBPD CH25H CTTNBP2 CX3CR1 DDIT4 DUSP1 EGR3 FOS FRMD4A GRID2 IFNGR1 IL6ST IPCEF1 JUN KLF2 LPCAT2 MEF2C MIS18BP1 NAV3 P2RY12 P2RY13 PDK4 PLD4 RGS1 RHOB SERPINE1 SGK1 SLC1A3 SOCS6 SORL1 SPRY1 SPTLC2 SRGAP2 SRGAP2B SRGAP2C ST6GAL1 TMIGD3 TRA2B TSC22D3 ZFP36L2

Column: jciinsight-6-150861-s061.xlsx-Sheet_1-Unnamed_72
Caption: Supplemental Table 3
Genes (49): ARGLU1 BHLHE41 BTG2 C1orf56 CCL3 CCL4 CCL4L2 CCL5 CLEC7A CPEB4 CYFIP1 DDX3Y ELF1 ELL2 EPB41L2 FAM133B GNLY GRID2 HIF1A HNRNPA2B1 HNRNPU IBSP JDP2 MEF2C MIS18BP1 MMD MT-ND6 NAP1L1 NLRP3 NR4A1 NR4A3 NRDC OLR1 OTUD1 PADI2 PPBP QKI RBM39 REL RGS10 RGS18 RHOB RPS4Y1 SCIN SMAP2 SRRM2 SYAP1 TFRC TUT7

Column: jciinsight-6-150861-s061.xlsx-Sheet_1-Unnamed_79
Caption: Supplemental Table 3
Genes (43): BEX3 BEX4 CALM1 CCL4 CHCHD2 CHI3L1 CKB CLU CNN3 COXFA4 CRYAB DBI FABP7 GAPDH GNAS GNLY GPM6B H4C3 HOPX IBSP IGFBP2 IGFBP7 MAP1B METRN MT1E MT2A MT3 PCSK1N PEBP1 PRDX2 PTN PTPRZ1 RAMP1 RPS27A S100B SPARC SPARCL1 SPTBN1 SRP14 TMA7 TSC22D4 TUBA1A TUBB
